Gene lists read by software from the paper's tables and supplementary files (Rummagene). Names were converted to human gene symbols, whatever the organism studied; row order is not kept.

Genes (9): AGAP1, ENPP4, ERLIN1, KIF1A, MYO1F, PROC, SCN8A, TENM1, ZDHHC9
Column: 41525_2019_Article_101.nxml--Gene
Caption: variation in candidate genes in our new CP cohort of 271 cases compared to 50**3**  Genes with a statistically significant burden of rare genetic variants in 271 cerebral palsy casesAGAP1ERLIN1ZDHHC9PROCKIF1ASCN8ATENM1MYO1FENPP4

Paper: PMC6828700
